Gene lists read by software from the paper's tables and supplementary files (Rummagene). Names were converted to human gene symbols, whatever the organism studied; row order is not kept.

Genes (344): ABCA1, ACP5, ACSL1, ACTG1, AGRP, AIF1, AKR1C2, AKR1C3, ALDH1A1, ALDH2, ALOX5, ALOX5AP, ANLN, ANXA1, AP1S2, APOC1, APOC2, APOE, ARL4A, ARL6IP1, ARMH1, ASAH1, ASPM, ATAD2, ATOX1, ATP1B1, ATP6V1F, AURKA, AURKB, AVPI1, AXL, BATF, BATF3, BHLHE41, BIRC5, BRI3, C1QA, C1QB, C1QC, C1orf162, C1orf56, CAMP, CARHSP1, CCL18, CCL23, CCL4, CCL5, CCNB1, CCNB2, CCRL2, CD59, CD99, CDT1, CEBPB, CENPA, CENPX, CES1, CETN2, CFD, CHMP1B, CLDN7, CLEC7A, CLIC3, CORO1A, CPVL, CREG1, CSF2RA, CST3, CSTA, CTLA4, CTNNB1, CTSA, CTSB, CTSD, CTSH, CTSL, CTSS, CTSZ, CXCL16, CXCL3, CXCL5, CYBB, CYP27A1, DEFB1, DMKN, DMXL2, DSE, DUSP5, E2F8, EFHC1, EPAS1, ERCC6L, ESCO2, FABP4, FAM111B, FBP1, FCER1G, FCGR1A, FCGR2A, FCGR3A, FCGRT, FCN1, FN1, FNIP2, FOLR1, FOS, FPR1, FPR3, FTH1, FTL, GCHFR, GGH, GLRX, GLUL, GM2A, GPD1, GPNMB, GPR137B, GPR171, GPX3, GRINA, GRN, GSN, GSTP1, GTSE1, GZMA, GZMH, H1-3, H1-4, H2AC16, H2AC6, HAVCR2, HBEGF, HCAR2, HCST, HERC5, HERPUD1, HEXB, HLA-DMA, HLA-DPB1, HLA-DQA2, HLA-DQB1, HLA-DQB2, HLA-DRB1, HNMT, HOPX, HPGDS, HSPA1A, HSPH1, IDI1, IER5, IFI30, IFI44L, IFIT1, IFNGR2, IGF1, IGFBP2, IGFBP7, IGSF6, IL18, IL1B, INHBA, INSIG1, IRF8, JUN, KCNMA1, KCTD12, KIF20B, KIF21A, KIF2C, KIF4A, KLF4, KLF6, KLHDC8B, KLRC1, KLRD1, KYNU, LDLRAD4, LGALS1, LGALS3, LHFPL2, LIPA, LPL, LRP1, LRRC46, LSP1, LST1, LTA4H, LTB, LTC4S, LY6E, LY86, LYZ, MACC1, MARCO, MCEMP1, MDK, MFSD1, MGLL, MGST1, MGST3, MKI67, MND1, MRC1, MS4A4A, MS4A6A, MS4A7, MSR1, MT-ATP6, MT-ATP8, MT-CO3, MT1X, MX1, MYADM, MYBL2, NCAPG, NCAPH, NCF2, NCOR2, NDC80, NEK2, NET1, NMB, NOP10, NPC2, NPL, NR1H3, NT5E, NUCB2, NUF2, NUPR1, NUSAP1, OASL, OAZ1, OLR1, OTOA, PBK, PCNA, PCOLCE2, PHLDA3, PILRA, PIM2, PLAAT3, PLAAT4, PLAC8, PLAUR, PLBD1, PLD3, PLEK, PLIN2, PLTP, PLXDC2, PMAIP1, PPARG, PPDPF, PPIC, PRC1, PRDM1, PRDX1, PRSS21, PRXL2C, PSAP, PTAFR, RAB10, RAB13, RAB31, RASGEF1B, RBP4, REL, RETN, RGCC, RIN2, RNASE1, RNASE6, RSAD2, RTKN2, S100A13, S100A4, S100A6, S100A8, S100A9, SAC3D1, SCD, SERPINA1, SLAMF7, SLAMF8, SLC11A1, SLC15A3, SLC27A2, SLC2A3, SLC31A2, SLCO2B1, SMC4, SMIM14, SOCS1, SPC25, SPI1, SPINT1, SPINT2, SRGN, STAT1, SUCNR1, TAGLN, TASL, TCN2, TEX14, TFEC, TFRC, TGM2, THBD, THBS1, THY1, TIMP1, TIMP2, TK1, TMEM106C, TNFAIP2, TNFSF10, TNFSF13B, TPM4, TPX2, TRAF1, TREM1, TREM2, TSPAN4, TSPO, TUBB4B, TUBB6, TXN, TYMP, TYMS, TYROBP, UBE2S, UBE2T, UHRF1, VAMP5, VMO1, VSIG4, WARS1, WEE1, XCL1, XCL2, YBX1, ZEB2
Column: DataSheet_3.xlsx-degs_mild_control-Unnamed_0
Caption: Click here for additional data file

Genes (541): ACADVL, ACTB, ACTG1, ACTN4, ACTR3, ADAM9, ADGRF4, ADH1C, ADM, ADRB2, AGPAT2, AGTRAP, AHNAK, AKR1C1, ALDH1A3, ANXA1, ANXA2, ANXA3, ANXA5, APOBEC3A, APOL6, APP, AREG, ARF4, ARL5B, ARL8B, ARLN, ARPC2, ARPC3, ASAP1, ATF3, ATF4, ATP1A1, ATP2B4, ATP5MC2, ATP5ME, ATP5MJ, ATP5MK, ATP5PD, ATP6V0B, ATP6V0E1, BACE2, BAZ1A, BCL2L1, BHLHE40, BPIFB1, BRD2, BRK1, BTG1, BTG3, C19orf33, C1orf116, C3, C3orf52, CALM1, CALR, CANX, CAP1, CAPN2, CAPZA2, CAST, CAV1, CAV2, CAVIN1, CCL2, CCL3, CCL3L1, CCL4L2, CCN1, CCN2, CCNI, CCNL1, CCT4, CD9, CD99, CEACAM5, CFB, CFL1, CFLAR, CHCHD2, CHMP1B, CHMP3, CHMP4B, CIAO2B, CKB, CLDN1, CLDN3, CLDN4, CLDN7, CLEC2B, CLIC1, CLIP4, CLTA, CLTB, CNBP, CNN3, COMMD6, COX14, COX17, COX6B1, COX7A2, COXFA4, COXFA4L3, CRB3, CREB3L1, CRIP1, CSDE1, CTSB, CTSD, CTTN, CXCL16, CXCL17, CXCL8, CYB5A, CYCS, CYP2F1, CYSTM1, DCTN3, DDX21, DDX5, DNAJB1, DOP1B, DRAP1, DSG2, DUSP1, DUSP5, DYNLRB1, EDN1, EEF1B2, EEF1G, EEF2, EHD4, EID1, EIF1, EIF2A, EIF2AK2, EIF2S2, EIF3A, EIF4A2, EIF4G2, ELF3, ELOC, EMP3, ENO1, ENSA, EPAS1, EPCAM, EPHA2, EPS8, ERRFI1, ETS2, EZR, F2RL1, F3, FAAP20, FAM177A1, FAM3C, FAU, FGFBP1, FHL2, FLNA, FLNB, FOS, FOSB, FOSL1, FST, FSTL3, FTL, FUS, GADD45A, GADD45B, GALNT3, GBP1, GDF15, GLRX, GLS, GLUD1, GNG5, GPRC5A, GRAMD2B, GSN, GSTA1, GUK1, H3-3B, HBB, HEBP2, HECTD1, HK2, HLA-A, HLA-B, HLA-DRB1, HLA-DRB5, HLA-E, HMGA1, HNRNPC, HSBP1, HSP90AA1, HSP90AB1, HSPD1, HSPH1, ICAM1, IER2, IFIT2, IFIT3, IGFBP3, IL18, IL1RN, IL32, ILF2, ILRUN, INSIG1, IRF1, IRF7, IRS2, ISG20, ITGA2, ITGA3, ITGB1, ITGB6, ITGB8, ITPRID2, JPT1, JTB, JUN, JUNB, JUND, JUP, KCNK1, KIF5B, KIF9, KLF4, KLF5, KLF6, KRAS, KRT15, KRT17, KRT23, KRT6A, KRT7, KRT8, KTN1, LAMB3, LAMC2, LAMTOR4, LAMTOR5, LAP3, LAPTM4A, LDLR, LGALS1, LITAF, LMNA, LMO7, LMTK3, LRRC8A, LRRFIP1, LSM5, LSR, MACC1, MACF1, MAFF, MAL2, MAP1LC3B, MAP3K13, MARCHF5, MCL1, MCRIP2, MCUB, MED10, MET, MGLL, MGST1, MICOS10, MICOS13, MIDN, MIIP, MLF1, MMADHC, MMP14, MPZL2, MRPL14, MRPL33, MRPS15, MRPS21, MRPS6, MSMB, MSN, MT-ATP6, MT-CO2, MT-ND1, MT-ND2, MT-ND4, MT-ND5, MT-ND6, MT3, MTCH1, MTLN, MUC1, MUC5AC, MUC5B, MX2, MYADM, MYC, MYH9, MYL12A, MYL12B, MYL6, MYO6, NAMPT, NAP1L1, NAPSA, NDUFA1, NDUFA13, NDUFB1, NFIC, NFKBIA, NGRN, NHERF1, NIBAN2, NICOL1, NME2, NOP10, NT5E, NUPR1, OCIAD2, OCLN, OPTN, PARK7, PARP14, PDIA6, PDLIM1, PERP, PFN1, PGK1, PHLDA2, PIGR, PKM, PLAAT2, PLAAT4, PLAU, PLAUR, PLEC, PLEKHA3, PLEKHB2, PLP2, PLS3, PLSCR1, PMAIP1, PNPLA2, POMP, PPA1, PPP1CB, PPP1R11, PPP1R15A, PPP2CB, PPP4C, PRELID3B, PRR13, PRSS22, PSAP, PSMA7, PTGES3, PTP4A1, PTPRK, RAB10, RAB11FIP1, RAB32, RAB5IF, RAC1, RALA, RAN, RBCK1, RBIS, RBM39, RBMS1, REEP3, RESF1, RGCC, RHEB, RHOB, RHOD, RHOF, RNASEK, RND3, RNF213, RNF39, RPL17, RPL18A, RPL22L1, RPL23, RPL24, RPL26, RPL28, RPL3, RPL36A, RPL4, RPL7, RPS15A, RPS16, RPS19, RPS26, RPS27L, RPS29, RPS4Y1, RPS7, RRAGC, RSAD2, RTN4, S100A10, S100A11, S100A14, S100A16, S100A2, SAMD9, SAT1, SCARB2, SCGB1A1, SCGB3A1, SDCBP, SDCBP2, SEC61B, SELENBP1, SELENOK, SELENOW, SEMA3B, SEPTIN2, SERPINB1, SERPINB2, SERPINB3, SF3B6, SFN, SFT2D1, SFTPB, SGK1, SH3BGRL3, SHFL, SKP1, SLC20A2, SLC25A3, SLC38A2, SLC3A2, SLC6A14, SLC6A6, SLPI, SMS, SNRPD2, SOCS3, SOX4, SOX9, SPART, SPATS2L, SPCS3, SPHK1, SPINK1, SPINT2, SPP1, SPRR1B, SPTBN1, SQSTM1, SRGN, SRP14, SRP9, SRSF11, SRSF5, ST14, STARD10, STAT6, STK17A, STOM, SUB1, TACSTD2, TAP1, TBCA, TFF3, TGM2, THY1, TIMP1, TJP1, TLE5, TM2D2, TM4SF1, TMBIM1, TMBIM6, TMED5, TMED9, TMEM125, TMEM165, TMEM50A, TMSB10, TMSB4X, TNFAIP3, TNFRSF12A, TOMM5, TOMM6, TOMM7, TPM4, TRAM1, TRIB1, TSPAN3, TSPAN8, TXNDC17, TXNRD1, UBA1, UBC, UBE2B, UBE2D3, UBE2H, UBR4, UBXN4, UCP2, UFC1, UFM1, UGCG, UPP1, UQCR10, UQCR11, UQCRB, UQCRQ, VDAC1, VDAC2, VMP1, WARS1, WASF2, WASL, WDR1, WSB1, WWTR1, XBP1, YARS1, YBX1, YBX3, YIPF5, YWHAH, YWHAQ, YWHAZ, ZBTB43, ZC3HAV1, ZFAND5, ZFP36, ZFP36L2, ZNF706, ZYX
Column: DataSheet_4.xlsx-degs_mild_severe-Unnamed_0
Caption: Click here for additional data file

Paper: PMC8793136
